Paper: PMC6060281
Gene lists read by software from the paper's tables and supplementary files (Rummagene). Names were converted to human gene symbols, whatever the organism studied; row order is not kept.

Column: fgene-09-00262.nxml--Gene_symbol
Caption: or human genome, SNPs have proven to be valuable genetic markers (Scuteri et al., **2**)  DNA polymorphisms significantly associated with chicken abdominal fat traitsTGFB3THRSPαIGFBP2PPARαPPAR-γIGF1FABP4GHPRKAB2GHRLATGLACACAADRB2MFGE8ACSBG2FASNGHSRKCTD15GNPDA2
Genes (15): PRKAB2, GNPDA2, ACACA, IGF1, PNPLA2, KCTD15, ACSBG2, MFGE8, FASN, GHSR, TGFB3, FABP4, GHRL, ADRB2, IGFBP2
